Paper: PMC1064874
Source: Rummagene, which extracts columns of genes from supplementary tables. Genes are given as human symbols even where the study used another organism, and not in the table's order.

Column: ar1447-S1.xls-HIF-1_regulated_genes-Name
Caption: Additional File 1An Excel file containing a table that gives details of the gene annotations used in Fig. 2  click here for file
Genes (76): ABCB1 ADM ADRA1B AK3 ALDOA ALDOC ANGPT1 ANGPT2 ANGPT4 BHLHE40 BHLHE41 BIRC5 BNIP3 BNIP3L CA9 CCNG2 CDKN1A CITED2 COL5A1 CP CTSD CXCL12 CXCR4 EDN1 ENG ENO1 EPO ETS1 FABP5 FN1 GAPDH GPI HK1 HK2 HMOX1 IGF2 IGFBP1 IGFBP2 IGFBP3 KDR KRT14 KRT18 KRT19 LDHA LEP LRP1 MET MMP2 NDRG1 NOS2 NR4A1 NT5E P4HA1 PDGFB PFKFB3 PFKL PGF PGK1 PKM PLAUR PLIN2 PROK1 SERPINE1 SLC2A1 SLC2A3 TF TFF3 TFRC TGFA TGFB3 TGM2 TIMP1 TP53 TPI1 VEGFA VIM
